Paper: PMC11244912 (part 2 of 2)
Gene lists read by software from the paper's tables and supplementary files (Rummagene). Names were converted to human gene symbols, whatever the organism studied; row order is not kept.

Column: media-5.xlsx-Sheet1-CAMA1_specific_ER_interacters
Genes (42): UBR4 AHCYL2 G6PD XPO1 CASC3 SLC4A5 VSX2 ATXN2 DIS3 TP53BP2 GCN1 RNPS1 PKMYT1 OLFML3 PITPNB SUPT6H EMD ANXA1 VIM PAK4 KIF1C ORC5 CNN3 SUPT5H RBM28 WASHC4 ERBIN KRT6B DLD XPR1 FOXA1 TLE3 MT-CO2 FTO KHDC4 APOC3 RESF1 DDX20 UEVLD S100P NHERF1 SORD

Column: media-5.xlsx-Sheet1-CAMA1_unique_up-regulated_genes_regulator
Genes (1009): ZNF90 NPAT BATF HES4 ZNF134 TTF2 LMO2 ZKSCAN3 HLTF EHMT2 ATF6 PRDM4 GREB1 PMEL ZNF570 ZSCAN23 NR1H3 ZFP69B CEBPG LMTK3 GTF2A2 SRF ZNF567 HNF1A TOX4 ZFAT RARG ZNF280D PSMA7 NR2F2 JDP2 DUX4 ZNF595 HOXC6 SREBF1 CD34 ZNF626 PTPN11 ZBTB4 FOXQ1 DNMT1 NFYC TBX21 ZNF81 ZNF154 EZH2 BCL6 HSF4 POU3F2 MYNN ZNF189 FERD3L TET3 GCG GTF2B HOXB7 IRF4 VEZF1 MNT ETS2 ZNF182 ZNF785 NELFA LHX4 POLR3G FOXC1 MECP2 SATB1 ZNF331 SOX15 ZNF311 PLAG1 ZNF528 NCAPG CNOT3 KLF12 SMARCC2 CBX8 SUZ12 CEBPZ ZNF706 RAD51 HDAC6 EBF1 SPIB NR2C2 CEBPA IRF3 ZSCAN22 IL1RN BPTF NR1I2 POU2F1 ARID3A JMJD1C ZNF35 NR2F1 ZNF223 ZNF581 E2F5 ZNF257 OTX1 ZNF317 ZBTB18 AEBP2 CEBPB ZNF175 ZNF300 RYBP ZNF334 MYOG AGO2 DNMT3B FOXG1 RFX1 VDR GLI1 ZNF217 ZNF669 REPIN1 JUNB MAX THAP4 MEIS1 CBX2 ZNF329 RBPJ HNF1B ZNF84 PBX1 ZNF8 POLR3GL ZNF394 ZNF667 POLR2M F2RL1 ZBTB48 MSX1 TP53 SAP30 KLF8 ZFP1 ZNF701 MBD2 CENPT HOXB6 ATF2 ZNF224 SETD1A SRSF3 ZNF30 MSX2 USF1 TAT ZNF22 ZNF708 HEY1 ZNF366 ZNF121 HES1 ZNF782 POU2F2 ETV6 AR NUP98 CIC GMEB2 KAT2A ZC3H11A KMT2A TRIM24 KLF16 CBFB FOXO4 SIRT3 ZNF236 TGIF2 LHX5 TP63 AFF4 PCGF2 KDM5C HIC1 SND1 ZNF589 ELF3 RAC3 MAPK1 HOXA4 KAT8 HMBOX1 YAP1 REST ZFHX3 ZNF596 CDK6 TFAP2C ZNF101 TBP ZNF202 AGO1 HOXB8 RBBP4 GTF2F1 SNAI1 RNF2 MLLT3 BMAL2 SGF29 TLE3 ERCC6 CTCFL SIX2 ZNF264 LMO1 TBL1X PPARGC1A ZNF597 SUMO1 ZNF181 HIRA FOXD2 ARNT2 CCR5 SKI MRE11 LHX3 TCF7L1 FOS BRCA1 SNAPC5 HOXA2 MYOD1 ETV1 EED KAT5 TEAD1 MYBL2 ZNF165 BRD2 FOSL2 GABPA BRD3 MYC GLI3 STAG1 DBP ZFP42 HOXA1 ZNF205 STAT1 CDC5L YBX1 XRN2 SMC3 UHRF2 ZNF654 ZNF564 BDP1 ZNF619 ARRB1 HP1BP3 CIITA MEIS3 DNMT3A FOXM1 BACC1 MCM3 ATF4 PIAS1 MEOX2 ZSCAN29 NKX2-8 MAFK MITF RCOR1 DRAP1 ZNF488 WIZ ZNF799 ZNF354C ZNF534 MEF2A JUN MYBL1 H3-3A ZIM2 ZNF75A PCGF1 NHLH1 ZNF419 NCOR1 PRDM10 HBP1 FOXP2 ZNF282 ZNF582 MAZ ATRX SFPQ HEXIM1 CDK2 ZNF664 ZNF816 RB1 ZBTB42 FOXO3 RBP2 BCOR NEUROD2 SOX10 CREBBP KLF13 GLI4 POU5F1 ZNF225 LMX1B RBBP5 EPOP JARID2 SMAD2 NFIC MYCN ZSCAN2 ZFX SMARCB1 ID2 OGT ZNF287 KDM1B ZNF555 SIN3A ZNF398 HAND1 ZNF550 ARID1B ZNF540 KLF6 HIF1A SNAPC2 ZBTB11 H3-3B ZNF875 ZBTB2 ZNF10 ZNF18 DOT1L ZNF789 GTF2I MBD3L2 ZNF837 HMGN1 THAP1 NFE2L1 ZNF562 RUNX1T1 IKZF2 RORA CHD3 ZNF513 NEUROG3 ELF1 HOXD11 TFDP1 ICE1 IKZF5 ZBTB14 ZNF34 MYF5 CDX1 PROX1 ZNF571 LOXL1 EGR1 CTRL ZNF285 SMN1 JUND H2AZ1 TCF12 RPE NIPBL ELK1 BRF2 TERT KDM4A NCOR2 HOXD4 COPS2 MEF2D DEK NEUROG2 TRIM22 DLX2 CTCF ZNF695 ZNF449 KDM3A BACH1 WDHD1 MYH11 SUMO2 NFE2 ZNF615 ZBTB12 NR1H2 ADNP2 MTA3 DDX11 ZFP64 ZXDB NR3C1 ZNF74 ZNF410 MEIS2 TERF1 MTA2 SUPT5H NFRKB MYF6 STAT3 ZNF263 ZMYND11 CD74 E2F1 STAT2 SMARCA2 NCOA3 BCL11A CDX2 ZNF433 MXD3 NFKB1 ZNF138 ATF7 SP7 PAX3 ZKSCAN2 STAT6 DLX1 ZNF749 OVOL2 CBX7 ZNF592 SP4 ZNF800 SRPK2 PTTG1 TRIM28 GATAD1 ZNF707 CBX4 HSF1 TAF1 PBX3 DROSHA SOX4 SP2 ZNF557 ZNF354A FOSL1 ZBED4 NFYB ZNF740 SETDB1 PRAME HOXB4 CCNT2 RARA RPA2 NCOA1 PRPF4 HES2 DDX20 ZKSCAN8 CDKN1B ZNF184 PRDM9 EHF NONO ZNF274 DAXX IL1B ESRRA ZNF680 EMSY ZNF17 KLF4 BTAF1 ZNF644 ADNP ZNF502 ZBTB26 ZNF879 ID4 TFE3 HOXD13 KLF9 ZNF136 ZNF548 SSRP1 FOXP3 TFAM MEF2B HNRNPLL ZMYM3 SRPK1 SMARCA1 ISL2 USF2 TAF7 RAD21 ZNF565 HMGN3 KDM1A HOXD1 CREM PITX1 ARNT CENPC CEBPD ZNF350 EGR2 ZNF549 FOXK2 ZNF846 FEZF1 CHD5 IRAK4 NBN KDM4C CARM1 BMI1 CBX3 NRF1 CUX1 SMC4 MSC ZNF525 ZBTB39 TBX3 CASP8AP2 SPI1 ELL2 ZNF431 MBD3 ZNF45 GATA3 ZNF33A MBTD1 LDB1 SIX1 H2AX CBX1 ZNF132 GATA2 ASCL1 ZEB2 EGR3 IRF5 FOXR2 ING5 BTF3 MCM7 RLF FOXO1 CDK9 PRDM11 EBF3 GATA1 E2F4 ARID3B CHAMP1 MAF APOBEC3B ZNF792 ZNF430 MYB UBE2I ZEB1 DICER1 PPARG ZNF605 ZNF552 ZNF641 ZNF169 USP7 HOXD9 ZNF248 ZBTB40 DMRT1 ZNF207 ZNF492 BARX2 TRRAP ASH1L TRAF7 TFAP2A TFCP2 LARP7 ZNF468 RUNX3 E2F3 AFF1 SVIL PRDM1 ZNF41 HOXC9 FOXF2 CASZ1 MEN1 TCF21 SMAD3 ZBTB33 EPAS1 E2F8 PCGF5 LEF1 KDM2B ZNF480 GLYR1 RFX5 FOXD3 FOXJ2 PCGF6 HOXC11 HESX1 CDK7 MAP2K1 ZNF527 HNRNPL CREB1 ZBTB1 KDM4B SCML2 EVX1 ILK POLR2H ESR1 ZNF519 ZC3H8 ORC2 NOTCH1 ZNF324B ZNF37A NEUROD1 ZNF714 KAT2B ZNF354B POLB CREB3L2 L3MBTL2 BRF1 ZSCAN5A DDIT3 NFE2L3 PHF2 ZNF880 NFE2L2 EZH1 KMT2D ZNF736 LYL1 CAMTA2 ZNF135 TCF7L2 STAT5B POLR2B PARP1 TET2 NFYA LMNA CCNT1 PHF20 NKX6-1 HEYL SNAI2 ZNF100 FOXH1 PAX5 LEO1 IRF1 ZZZ3 CHD2 KDM5B TFAP4 ZNF281 E2F7 ZNF69 RUNX2 MAP1LC3A ZNF76 ZNF496 BCLAF1 RING1 ZNF235 SMAD1 NKX2-5 TAL1 ATF1 PDX1 ARID2 DDX5 PAF1 LCOR HNF4G ING2 SNRNP70 ELF2 KLF5 E2F2 RXRA RELB ZNF684 PITX3 ESCO2 PAX8 CHD4 GTF2E2 ATF3 ZNF483 CSDE1 ETS1 TOE1 ZNF692 ZNF26 ZNF442 KAT7 HOXB5 ZNF454 PHF8 ETV4 POLR3D MIXL1 GFI1B HDGF ZNF766 NKRF MAFF BARHL1 SOX2 GATAD2B INTS11 SETX TCFL5 PRKDC ZNF25 ID3 WDR5 GATA6 NFATC3 ZBTB8A SOX3 BHLHE40 GRHL2 NKX2-1 PPARD RBL1 GRHL3 SRC ZNF266 HNF4A BCL11B GTF3A HOXA7 DKK1 EBNA1BP2 ELF5 PAX6 ZNF777 SP3 SMARCC1 CDK12 SOX9 KLF1 TAF3 BCAT1 WWTR1 ZNF12 DMRT2 EMX1 MED12 ZNF627 KLF15 ICE2 ZNF284 ZNF460 CTNNB1 ZNF705G HCFC1 ZNF441 RAG1 FLI1 SMAD4 NR4A2 NR3C2 IRAK1 ZNF687 GTF3C1 RXRG ZNF610 ASXL1 ZNF574 MCM5 MXI1 TOP2B FOXA1 ZNF671 HOXC13 YY1 ZNF616 HOXA6 SUPT20H JMJD6 PPARA NSD2 MBOAT4 SMARCA4 HIVEP1 STAT5A ZNF19 NFIB TSC22D4 HOXA10 MTF1 ZMYND8 FUS NELFE SREBF2 CHRM2 UBTF ZNF391 NR2F6 RBL2 ZNF681 ZNF292 POLR3A GZF1 BRD1 PYGO2 GCSAM IKZF1 HDAC1 ZNF214 GLIS2 HDAC2 OTX2 ZNF639 MEF2C KLF7 ZNF529 EWSR1 MLLT1 ZBTB49 ZNF324 ZNF614 BARX1 BACH2 TCF7 NFKB2 L3MBTL4 CDK8 HOXA9 ZNF83 ZNF486 LIN9 KLF3 ZMIZ1 TSHZ1 LRWD1 ZNF554 IRF2 ZNF516 TRIM25 TFDP2 ZNF85 H1-5 GATA4 EPO XBP1 HOXB2 ZSCAN16 ZBTB17 NKX2-2 PRDM12 ZNF362 OSR2 BRPF3 ZNF384 ZNF335 ZNF157 TP73 MED1 SF1 ZNF620 ELF4 MAFB BATF3 CAVIN1 ZSCAN5B PATZ1 ZFP2 ZNF143 BRD4 RUNX1 ZNF341 EGLN2 CGGBP1 NCAPG2 MXD1 MDM2 CHD1 HOXA5 EOMES ARID1A ALX4 EP400 ZNF774 CTBP2 LHX6 GMEB1 ZNF584 PML CBX5 KDM5A ZNF16 HIVEP3 STAG2 CD59 KDM6B TERF2 ZNF140 OLFM2 ZNF750 BMAL1 ZNF613 SNAPC4 HHEX HECTD1 ZNF737 ZNF674 SMARCE1 ZNF197 E2F6 ZNF791 HINFP CTBP1 NR4A1 SMC1A FOXF1 RAG2 NFIL3 IRX3 SPDEF HOXA11 CHD8 TCF4 GLIS1 ZFP41 DCP1A SALL4 EGFR DYRK1A ZNF770 NR5A2 TBXT ERG TEAD4 ZKSCAN1 ETV5 NANOG RAX2 STAT4 ZNF302 BCL3 HSF2 RELA GLI2 HOXB1 ZNF805 SMARCA5 ZNF212 FOXK1 RFX2 ZNF211 ZNF439 ZNF764 ZSCAN20 CLOCK ATF5 ZFP82 SP1 FOXP1 GTF3C2 FOXA2 ZBTB7A PCF11 XRCC4 NFATC1 LMNB1 SIX5 KCMF1 INTS3 NFAT5 THAP11 GPS2 KLF11 SFMBT1 ZNF48

Column: media-5.xlsx-Sheet1-CAMA1_unique_down-regulated_genes_regulator
Genes (516): HES1 RBAK CTCF CALU SIX5 NFKB2 ASH2L MTA3 KMT2A NOTCH1 SP3 TRIM24 ZNF770 HOXA6 RUNX1T1 ZNF467 ASCL1 MZF1 ZNF75A SRF PBX2 ICE1 ZNF280D KMT2B VEZF1 NFKB1 TFAM CREBL2 BHLHE40 FOXA1 CBX3 JMJD1C RBBP5 MNT E2F3 L3MBTL2 E2F4 PBX1 HOXC13 ZNF701 CBFA2T2 ZNF518A ZNF282 MED1 GTF2I LCOR ELK1 ZNF554 ZBTB48 SP7 RARG ZNF610 SCRT1 CBFB TEAD4 AEBP2 TCF12 PRDM14 FOXP2 KDM1A CDK9 ZNF623 ZNF239 SIX2 DDX20 ZBTB6 SMC4 YAP1 E2F8 VDR ARNT ZNF264 E2F1 NFATC4 E2F6 NFYB PAX2 HDGF MAX ZNF2 ETV1 HNF4A TCF7L1 TRIM25 ZMYM3 SMC1A MAF TRRAP UBTF SRC ZNF92 OSR2 HNF4G ZMYND8 SUMO1 DPF1 CDX2 EBF3 BCL11B KDM2B FLI1 HDAC1 MEN1 TEAD1 ATF2 ESRRA HEY1 SMARCC1 ELF3 ZNF641 CUX1 SMARCA4 STAT2 MBD3 ZNF101 KLF10 CDK7 KLF12 SMAD4 PHF20 TFAP4 BACC1 HOXA5 MAZ NFYA GRHL2 SUPT5H RB1 RPE ETV5 RELA RFX2 XRCC4 IRF4 RAD21 FOXK2 ZSCAN20 PARP1 MBD2 KAT8 ZEB1 ZBTB7A NFATC1 MITF HLF HOXA4 FOXP3 INO80 IRX2 ZNF341 E2F7 MEF2A FOXK1 BRD3 PATZ1 ETS1 ZBTB42 NKX3-1 NIPBL PRDM1 FOS SP4 AR KLF5 XRN2 EGR3 TIAM1 KLF7 SMARCE1 TERF2 CLOCK HMGN1 RUNX2 SNRNP70 ATF3 ERF HIC1 HDAC4 BRCA1 ESR1 PPARG ZBTB40 RXRA RBL2 CREB3L4 NR5A2 GREB1 STAT5B BCLAF1 SCRT2 ESCO2 SNAI1 NR2E3 NBN SAP30 FUS H3-3A EGR1 ZFP2 ELK4 ARNT2 CAMTA2 ZNF281 PRDM10 FOSL2 CHD1 RFX1 ZNF197 BCL6 SIX1 CCNT2 GLIS1 HEXIM1 H2AZ1 BCL3 HSF2 TFAP2A IRF1 HIC2 ADNP MECOM FOXD2 DPF2 BARX1 ZNF600 ZNF324 SMAD3 ZXDC ZNF654 ELF5 ZFP42 CEBPG FEZF1 GTF2E2 HDAC8 DYRK1A TAL1 MYC SMAD1 CREBBP SPIB SOX9 OGT KLF16 CNOT3 MLLT1 MXI1 MAFK ZZZ3 HOXC9 ZSCAN29 PAF1 ZSCAN22 ZNF382 KDM5A ZBTB11 DUX4 GMEB2 TARDBP GABPA REPIN1 SP2 ZBTB16 NANOG IRF5 ELF1 REL ZBTB4 TCF7 KCMF1 FOSL1 SUZ12 CDK8 NFIA CEBPA KLF15 GATAD2B GATA6 KLF9 GATA1 RAG2 ZNF740 BCAT1 CTBP2 IKZF1 BATF OTX2 CREB1 NCOA1 SP1 ZBTB33 CEBPB ZNF18 PRPF4 EGR2 ATF1 CCND2 BRPF3 TBL1XR1 POLR3D RAD51 MED12 USF1 MYOD1 PMEL ZNF346 CDK2 ZFP69B ZNF76 BRD9 RXRG CBX1 HINFP SREBF1 LMO2 TOP1 CBX5 NPAT E2F2 NR1H2 ZBTB26 MECP2 ZBTB8A FOXA2 ZNF12 CHD2 ZBTB1 ZNF398 ETV4 ZBTB17 REST KAT2B JUNB MYB ZNF335 KLF4 ZSCAN2 CD34 CHRM2 ZNF687 TP53 TCF7L2 ZXDB HIF1A HSF1 ZNF547 KLF1 TSC22D4 NR2F2 NELFE ZNF419 ZBTB7B TEAD2 KLF6 ASXL1 EZH2 RFX5 CDK12 JUN ZNF664 TET2 SCML2 PHF8 HDAC2 SNAI2 TBXT BARX2 ZNF263 KLF11 JMJD6 CREB3 MEF2B EBF1 ZNF639 SMC3 SGF29 IRX5 BCOR ZNF362 HOXD11 FOXP1 ZNF534 ZNF501 SIRT3 HIVEP3 STAT1 GATA4 TRIM28 NR3C1 TTF1 CBX8 FOXM1 NEUROD1 ZNF423 STAT3 ZNF83 KDM5B NEUROG2 CTBP1 KLF8 ZBTB2 IL1B ZFP64 NFIL3 STAT5A JDP2 RBCK1 PKNOX1 CSDE1 MTA2 JUND IRF8 GLI2 EGLN2 IRF3 TFAP2C RARA ZNF84 EHF RBPJ BRD4 SIN3A GATA2 HOXB13 HIRA FOXO1 ZNF274 NR1H3 UBP1 DEAF1 NR2C2 ZNF589 KDM5C OVOL3 SPDEF ELK3 NFE2L2 TBP HBP1 BRD2 LYL1 NCOR1 ELF2 HNF1A NKRF ZNF143 USF2 MEF2C ETS2 EPOP WDR5 ERCC6 SOX2 SPI1 ZEB2 WT1 LEF1 GATA3 HES2 RNF2 SETDB1 ZNF217 ZNF407 TRAF7 BCL11A AFF4 SUMO2 CREM ZNF24 STAG1 NFIC ZNF548 PML DLX1 DRAP1 ELL2 FOXQ1 BANF1 ERG CD74 ZNF394 YY1 KDM4A ZNF750 RAC3 NRF1 IKZF2 CTCFL RUNX1 POU2F2 BHLHE41 GLIS2 ZNF574 TAF1 DNMT1 NKX2-2 ZNF257 TBX21 NFYC NR2F1 TCF4 TRIM22 ETV7 ZNF692 ZNF121 PRKDC FOXO3 DROSHA RELB ZNF366 RCOR1 NFE2 PAX5 DAXX NKX2-1 NR2F6
